Paper: PMC9354812
Source: Rummagene, which extracts columns of genes from supplementary tables. Genes are given as human symbols even where the study used another organism, and not in the table's order.

Column: Table_3.xlsx-a_Total_proteins_identified_COV-Unnamed_12
Caption: Click here for additional data file
Genes (388): PRSS3, DERA, APOM, KRT16, CD14, SAA4, LGALS3BP, CPB2, BASP1, FBLN1, PLG, AFM, ITIH2, GNAI2, SERPINF2, IGLL5, LBP, SERPINC1, SFTPB, CFL1, EFEMP1, PGLYRP2, LAMB1, F13B, LRG1, SERPINF1, C2, PSMB8, COLEC10, APOL1, NID1, ALDH1A1, C1R, COL3A1, LCAT, S100A8, CNDP1, COL1A1, PCSK9, HPR, SPP2, F8, STOM, ARF5, CFHR1, COL1A2, C1QC, RAB35, C1S, TPI1, C4B, FBP1, MYH9, FLNA, ALDH16A1, COLEC11, PYGB, CAT, HPX, KRT14, H2AX, H2BC1, A1BG, HSP90AB1, GP1BB, CRP, GSN, LAMA2, PLA2G7, C1QA, H2BC14, B2M, GP2, PRG4, FGG, PCYOX1, H2BC5, OIT3, APOA5, THBS4, SAA1, H2AC4, SERPINA7, MYL12A, S100A12, CALM2, NEB, APOA2, SOD2, SSC5D, VCAN, CD59, ORM2, RAB1B, CA1, PSMA6, VNN1, EPHX1, CKM, H3C1, MUC5AC, MUC1, ALDOA, H2AC11, ACTR3, THBS1, PRSS2, RBP4, FCN2, C1QB, LDLR, MYL6, JCHAIN, ENO1, H2AC6, COL6A3, ALB, COL6A2, F2, C8B, C4BPB, PRDX1, SERPIND1, HSPA1A, CAVIN2, PROZ, CPN2, ARHGDIA, ITIH1, GAPDH, ACTR3B, SFTPD, TAGLN2, PPIA, PSMA7, FGA, PDIA3, H2AC21, FERMT3, H2AC20, ZYX, FCN3, LAMC1, DMBT1, PZP, COL18A1, ALDOB, H2AC7, SERPING1, H2BC3, LPA, PF4, ATP5F1B, HSP90B1, KRT9, TFPI, HRG, RELN, CP, CLIC1, VCP, LOC102723407, ACTB, H2BC12, SIGLEC16, C5, RAB1A, PSMA4, C3, MBL2, F9, MARCKS, CFHR4, PDIA4, CALM1, MSN, LUM, C7, AGRN, H2BC26, KRT10, ITIH3, ITGB3, ANGPTL3, CFB, TFRC, C8G, ANXA2, APOF, C8A, PKM, FCN1, GLUD1, SDCBP, APOE, HPSE, PLTP, ANXA1, APOD, CFHR2, MASP1, GP1BA, ABI3BP, C4A, OLFM4, PRG2, VCL, A2M, H2AJ, HSP90AA1, H2AC25, HLA-B, PSMA2, DCXR, H2BC10, HLA-C, SERPINA6, PSMB3, F10, AGT, CFH, MARCO, F12, S100A9, CFI, ITIH4, CFHR5, GC, PPIB, HRNR, KRT5, HBA1, LMAN2, ARPC1B, TTR, MB, HSPA2, APMAP, UGP2, EZR, RHOA, SELENOP, H2AC1, MPO, ARF1, HMCN1, F5, YWHAE, CD9, CDHR2, LDHB, GPI, KLKB1, THBS2, TUBA4A, HSPA8, TGFBI, FCGBP, FBN1, VTN, SERPINA3, MMRN1, ADH1A, SVEP1, GPX3, PCK2, PSMA1, DLST, CFP, CPN1, DEFA1, HSPA5, PDIA6, PON1, YWHAB, CLU, RAP1B, H2BC17, CD5L, APOC4, TUBB1, HBB, APOB, AZGP1, SHBG, TPM3, HLA-A, SELL, PROS1, AMBP, ORM1, YWHAG, TF, SPARCL1, F13A1, CALM3, CES1, PSMB4, C9, LRP1, PFN1, APOC1, CAP1, ECM1, IGFALS, ARF3, TNXB, ADIPOQ, H2BC12L, PSMA5, MYL9, ATRN, H2AC12, ACTN1, ACTG1, MYL12B, H2BC21, APOA1, PCCB, CD44, C6, PSMA3, PTX3, TSKU, LDHA, TNC, FN1, CAMP, HBD, CALR, LOC102724971, H2BC18, KRT1, AHSG, SLC4A1, LCP1, RAC2, H2BC13, ANPEP, YWHAH, TPM4, RSU1, H2AC18, ITGA2B, HABP2, MAMDC2, APCS, FTL, H2BC11, APOH, YWHAZ, DEFA3, FGL1, APOC3, C1RL, SERPINA1, CFD, VWF, H2BC15, HSPA1B, DCD, H2BC9, TLN1, COL6A1, FBLN2, SAA2, C4BPA, FGB, KRT2, COMP, ASL, CD81, TUBB, KNG1, MASP2, PIGR, BCHE, HSPG2, PPBP, H2AC14, SERPINA10, APOA4, APOC2, SLC34A2, BHMT, CLEC3B, HP, CYB5A
